Paper: PMC10610696
Source: Rummagene, which extracts columns of genes from supplementary tables. Genes are given as human symbols even where the study used another organism, and not in the table's order.

Column: vaccines-11-01622.nxml--Group
Caption: virus was present mainly in tonsil, heart, kidney, spleen, cecum, and inguinal lymph nodes (**Table 4**)  RNA copy number in organs of pigs and sows inoculated with KD26_E2LOMTo bG1K2K3K4K5K6K7G2S2S3S4G3C2C3C4G4A9A10
Genes (10): PRB3, C3, BAG6, KRT4, KRT3, C4A, C2, KRT7, KRT5, C6orf47
